Gene lists read by software from the paper's tables and supplementary files (Rummagene). Names were converted to human gene symbols, whatever the organism studied; row order is not kept.

Genes (6): CCL2 CCL3 CCL5 CXCL1 CXCL2 IL6
Column: fphar-16-1592596.nxml-TABLE_1-Cytokines_Chemokines

Paper: PMC12213903
